Gene lists read by software from the paper's tables and supplementary files (Rummagene). Names were converted to human gene symbols, whatever the organism studied; row order is not kept.

Genes (47): AIFM1, ALOX15, BAX, BCL2, BID, BIRC2, CAMK2A, CAPN1, CAPN2, CASP1, CASP8, CFLAR, CHMP2A, CHMP2B, CHMP5, CHMP6, CYLD, DNM1L, FADD, FAF1, FTH1, FTL, GLUD1, GLUD2, GLUL, HMGB1, HSP90AA1, HSP90AB1, IFNA14, IFNA21, IFNA4, IFNA5, IFNAR1, IFNB1, PARP1, PLA2G4A, PLA2G4C, PPID, PYGB, PYGL, PYGM, RBCK1, RIPK1, SLC25A31, SLC25A5, SLC25A6, SMPD1
Column: jcav16p3202s1.pdf-0-ID

Genes (47): ALK, ATRX, AXL, CDKN2A, DIABLO, DNMT1, FLT3, HAT1, HSPA4, ID1, IDH1, IDH2, ITPK1, KLF9, MAP3K7, MPG, MYCN, PANX1, PLK1, SIRT1, SIRT2, SIRT3, SLC39A7, STAT5B, STAT6, TERT, TICAM1, TLR3, TLR4, TNF, TNFAIP3, TNFRSF10B, TNFRSF1A, TNFRSF1B, TRADD, TRAF2, TRAF5, TYK2, USP21, USP22, VDAC1, VDAC2, VDAC3, VPS4A, VPS4B, XIAP, ZBP1
Column: jcav16p3202s1.pdf-0-ID_1

Paper: PMC12305588
